Paper: PMC9892141
Gene lists read by software from the paper's tables and supplementary files (Rummagene). Names were converted to human gene symbols, whatever the organism studied; row order is not kept.

Column: 10875_2022_1379_MOESM1_ESM.docx-0-Antigen
Caption: included twice because they changed their VA/noVA status during the observation period (see Table **S1**)  Supplementary file1 (DOCX 2.32 MB)
Genes (11): PTPRC, CD4, CD69, CCR6, CD14, CD8A, CCR2, CXCR5, CD27, IL17A, CXCR3

Column: 10875_2022_1379_MOESM1_ESM.docx-2-Gene
Caption: included twice because they changed their VA/noVA status during the observation period (see Table **S1**)  Supplementary file1 (DOCX 2.32 MB)
Genes (14): IFI27, TUBA4A, IFI35, CXCL10, IFIT3, STAT2, ISG15, GBP5, IRF1, GZMB, STAT1, OAS2, UBC, IFNG
